Paper: PMC10260389
Source: Rummagene, which extracts columns of genes from supplementary tables. Genes are given as human symbols even where the study used another organism, and not in the table's order.

Column: goad031.pdf-3-Unnamed_0
Genes (7): CD46, H2AC20, HGFAC, MIF, MMRN2, MYO18A, TCN1
